Paper: PMC4514171
Source: Rummagene, which extracts columns of genes from supplementary tables. Genes are given as human symbols even where the study used another organism, and not in the table's order.

Column: cgm-8-2015-025.nxml--TLRs
Caption: S100 class of proteins to promote pre-metastatic niches in lungs also requires TLR4-mediated signaling.83 **Table 3**  Sources and receptors of endogenous pattern recognition receptor (PRR) ligandsNLRP3TLR2, TLR4TLR4TLR9TLR3TLR-4P2X7-NLRP3
Genes (8): TLR1 TLR10 TLR2 TLR3 TLR4 TLR6 TLR7 TLR9

Column: cgm-8-2015-025.nxml--RECEPTORS
Genes (4): NLRP3 TLR3 TLR4 TLR9
